Paper: PMC8537801
Gene lists read by software from the paper's tables and supplementary files (Rummagene). Names were converted to human gene symbols, whatever the organism studied; row order is not kept.

Column: molecules-26-06152.nxml--Samples
Caption: extracted in triplicate by UAE. The concentration of the detected fungicides is shown in **Table 4**  Concentration ± SD (ng g−1) of the target fungicides in grape samples by UAE-GC-MS/MSG1G2G3G4G5G6G7MRLs in grapes (Table/Wine)
Genes (6): BAG6, C6orf47, CLIC1, GPANK1, MSH5, PRB3
